Paper: PMC12350886
Source: Rummagene, which extracts columns of genes from supplementary tables. Genes are given as human symbols even where the study used another organism, and not in the table's order.

Column: 18_2025_5835_MOESM1_ESM.xlsx-U2oS_dead-Gene
Genes (1989): PLA1A, NBPF9, PRR5, PRKCE, DBX2, PIRT, STIP1, TMEM100, POLD3, ANGPT1, RANBP3, TUT7, SARS1, PSMD2, METTL17, SEPTIN9, FER1L6, ASB14, MTR, RAB3GAP1, FBXO38, TRIM52, C1orf50, C1orf54, TRMT11, PLXNA4, SPATA32, BLACAT1, MNDA, RNF157, CCDC102A, CDC27, TTC36, DIAPH3, ZNRF1, BTN3A1, C20orf203, BUB3, ADAM20, PLEKHA4, SLC9A7, PRMT9, LOXL3, GCKR, HOMER3, RTN4IP1, ZNF566, GIPC3, PALLD, GALNT18, SEC16B, GOLGA8M, PCGF5, ANKRD30B, BTF3, LOC124900276, MRPL52, MTCL1, HHATL, PRKAR1B, EGFR, SLC34A2, ZFP37, BMPR1A, SYT6, CRYGA, GTF2F1, KCNJ2, MAGI1, ABTB2, PISD, ANKDD1B, PAK1, UNCX, MAP3K11, PAICS, PSMA7, PLXNA1, EFEMP2, LYPLAL1, ADK, CEMIP2, NEK5, CUL9, S100A8, DOK1, BRPF3, LYPD6, ZNF638, WIPF3, RAD18, RIF1, SIRAL2, MOV10, COG1, ERVW-1, COG3, SMG1, MIER1, SHROOM3, ZBTB25, SPAG9, BAIAP2, TMEM52B, POLR1A, RPE, HDAC4, LARP1, SYN2, ZBED2, SRFBP1, DNMBP, PRR15, SOCS6, LRP1, NEK6, ACOT11, CIDEC, DNASE1, MACF1, CARMIL2, PLA2G6, RNASEH2B, MAP3K2, CYP2J2, MCIDAS, OSBPL10, SRPX2, INPPL1, C1QTNF6, KCNQ3, SEC61A2, OPA1, SON, ST3GAL1, CNOT1, CYFIP1, PCDHGB2, CDK2, ADAR, ESAM, UTP15, CSPG4, FRMPD2, TRAPPC9, SLC18A2, MSANTD1, COL13A1, CDHR4, CHD3, KCNB1, TFCP2, AFAP1L1, ZBED3, TEX15, HMCES, MAP3K9, ZNF782, RAB40B, EBNA1BP2, DGKA, MRPL42, HSPB8, ARHGAP29, AGBL1, PTGER3, FAM219B, OAS3, ANKRD27, EXOC4, SIK3, PRDM14, SPTAN1, GOLPH3, FBXO10, HIPK2, CLOCK, METTL21A, TINCR, THRA, HPGD, FLII, DIO2, LOC112268016, TGIF2, SULT1C2, TMED8, ATP1A4, DNM2, PSKH2, ZBTB1, WASF3, TVP23A, AFP, CCN1, ABCD1, ACSL1, ARID1B, CPNE2, HELZ2, L1CAM, TCERG1, HGF, GIP, MGAT5B, ETV3, IFI44L, MIP, ZHX2, NCAPG2, ALG6, CRYBG1, TAGAP, ZNF410, CACNA1H, ATL2, ZNF705G, LOC124904304, DNAH9, NFS1, SLC9A1, KIF3A, ITGB1BP2, LURAP1L, FBXW4, PMP2, SDC3, PCDH9, MBOAT2, AFAP1L2, GPR15LG, ANKRD35, COMP, MINDY2, IGHMBP2, PELI1, HSPH1, LOC112268317, ATF6, MYO18A, RBM25, PREX1, TBL2, CLEC1A, NPNT, MAP3K3, PTPN21, PFAS, AIMP1, PALS1, MT-CO3, TULP4, PTPRM, MPV17, CLTA, SUSD2, ALDH4A1, SETX, AZIN1, TMEM273, HUNK, EML1, ATAD2B, GALR1, RAD51AP2, MUS81, CCDC88A, PSEN2, ZNF226, MGLL, DNAJC10, RHOD, OR5A2, MYO9B, RIOK3, TMEM60, ZNF699, NUMB, FOXP4, DCP2, ICE2, ADAMTS15, DENND1B, CYRIA, TBXT, SNUPN, NUP85, EMC1, FAM209A, SYMPK, SCHIP1, CLCN5, PLEKHG4B, ST8SIA4, GNAI3, ARR3, L3MBTL3, TANC2, SBK1, POMGNT2, DIP2A, SMAD9, USP28, BCAR3, DOCK2, WDR13, LRP5, CLIC6, CYRIB, BAZ2B, TUB, DHRS7B, MPPED1, FRAS1, NDST3, ELK4, HSPG2, PURB, CIITA, TRPC4AP, SCYL3, EIF4G3, HK1, GM2A, CUX2, GBP5, STUB1, DCUN1D5, MAML2, HSBP1, TCF23, SFT2D2, ZDHHC11, ASH2L, DYNLRB2, NPAS2, TADA2B, FBXO47, ARHGEF40, ZNF283, SCD, USP4, OR7G2, HGD, ATP9B, TFIP11, FBXW8, CCDC141, FZD7, MT-CO2, CKMT2, MT-ND5, SOCS2, ATP1A1, LDHD, ALG9, FMNL3, ARFGEF2, PTCHD4, NDNF, APOL4, QTMAN, SOX9, GRK6, DNAL1, ZNF70, CD81, LZTS3, FLNC, PBRM1, KIF1B, MARCO, TM9SF4, KCNMB1, SIN3A, CCT5, ZNF414, NDUFA9, VPS51, NREP, WDR3, STAB1, JAK1, SERPINF1, CENPF, TMEM198, NDRG3, TUG1, TESK2, NUAK2, SLC12A4, GLCCI1, EHHADH, ADGRF3, CHMP2B, AZIN2, TGFBR3, NISCH, RGMB, DSN1, RSKR, LIFR, COL26A1, RAX, EPB41, CBX4, DENND3, GRAMD4, RIC8A, RAD51B, LRP2, ABCA4, SSTR2, JUP, QSER1, LYG2, SEMA3B, LCN9, VAV3, USP6, RAPGEFL1, SMAD5, LOC124909494, MFAP3L, STRIP1, TLK1, TMEM212, ATP6V1E2, RAB36, SCFD2, SETD5, CEP76, TAS2R4, SRGAP2, KLF9, DDR2, KCNA2, FAR2, SELENBP1, RALA, DARS1, MPL, DCUN1D2, CYFIP2, NRP2, ARB2A, FBXO27, VPS35, XRN1, ENOX1, ABCG8, LOC124903317, C1orf141, MYADM, DMXL2, LOC124903734, NPAS1, DST, SLC22A15, ZBTB14, LARGE1, PRKCSH, RGS4, ING5, MAP4K4, TMEM247, OLIG2, GZF1, LRG1, DNAJC21, MSANTD7, LAMA2, PLCD4, BHLHE40, SMTNL2, SNX31, STARD10, ZNF821, AOAH, BPIFA1, FAM194C, DBX1, MAPK8IP3, NAT10, CTDSP1, GPR146, ZNF487, MOXD1, PAMR1, TRIO, TTBK1, SLC25A20, FILIP1L, TPBGL, ITPKB, CNTRL, ZWILCH, C9orf78, ITGA1, REEP1, TMEM62, KIDINS220, ETV4, SGO2, AQP3, GAREM1, UNC13B, ARPP21, DACT2, SDR42E1, NRTN, SPATA2, NAGS, RSBN1L, DNAH8, NONO, LOC124904396, CAMSAP1, POC5, OTULINL, EFR3A, HDAC8, PWWP4, TTI1, IPO7, CCDC57, CD63, CAB39L, COL20A1, ATXN2L, ST8SIA2, KIF3B, COL6A3, IRF1, OAS1, IARS2, ADAMTSL1, ST8SIA6, PCED1B, CILK1, COL7A1, CLPB, GADD45GIP1, ZC3H3, DNAH5, PLAAT5, CCDC50, TTC28, SH3YL1, MBD3L5, TBKBP1, DSG2, ADAMTS18, HSDL2, TNRC6C, CNTN4, GAS2L3, KPNA1, NEB, OPALIN, CDKL4, RNF139, SZT2, FBXL17, CCND1, THRB, COMMD5, TNS1, ENGASE, ANKRD24, CAPN13, FRMD4B, SLC25A32, SMCHD1, NSD1, GFAP, TEPSIN, IMMP2L, PRKN, TASP1, KLHL22, FAM246A, FANCG, NOTCH1, LIMD2, RPL10, SUN1, CDH10, MBD5, CDH3, TP53I13, GNAT2, LHX5, B3GALT1, REEP3, MTSS1, WIPI2, PPM1A, MPHOSPH6, BKGD, MT-ND2, IL21, GGCT, ZNF585B, PLEKHA6, ERLIN1, APLNR, SLC25A27, CEP152, RAB33B, FRMD8, WDR36, INTS8, SLC10A7, ZBTB7C, MMACHC, CACNG6, CAPSL, DYNC2I1, FAM149A, MAB21L3, TRIM38, CUL4B, PCDH7, STMN4, STX5, AGRN, PRMT3, NFE2L2, RAB7B, ADGRL3, TNRC18, IFNAR1, ADHFE1, GDA, BTC, NT5C1A, ZNF248, CBFB, TBC1D23, IL6ST, NES, CDC7, CDC14B, LONP2, AKAP12, RAI14, ACADM, JRK, CBARP, IGSF11, SLC16A8, ACOX2, L3MBTL4, LBHD2, CYP4A22, ATXN7, CYP3A4, TMEM259, KCNB2, MRPL19, SRRD, PTBP2, PIP4K2A, EXOC3L4, RTCB, DUOXA1, NID1, ETV7, BCCIP, CHRAC1, BAD, SEZ6L, FBXO34, PKHD1L1, RELB, NR4A2, USF2, GPC6, FAM193B, TGM6, EP400, CKAP5, ANXA10, ZNF74, NABP1, FOS, TSKU, DDHD1, EIF6, MPRIP, BMP2K, MTHFR, VCF1, NKAIN4, POLR3A, MCM6, TBC1D10A, IDUA, KLHL3, TMEM74B, SEPTIN7, FASN, CELF1, ABHD12, CD1D, RBM12, ACSF2, HMSD, ARHGAP21, CAP1, PSMB1, TOX2, SLC9D1, NAAA, WDR1, RFX7, HPCAL1, GTPBP1, LYPD8, TBC1D8B, SV2B, NUTF2P4, NAA30, POLR2F, EMILIN2, SELENON, ARGFX, ADAM9, HIBCH, KIF2C, FANCD2, ONECUT2, COL22A1, FEM1B, SHANK1, TRPM7, KALRN, PUS10, KCNIP4, LTBP4, C17orf58, QRICH2, HMGA2, TIE1, HERC1, KIAA1328, CNDP1, LOC112267992, SRSF4, ERVV-2, RASSF4, ECT2, STAB2, DCT, ATAD3A, C2orf66, RUFY3, RFTN1, MAPKAPK5, MLH3, FADS2, GAL3ST1, KLHL10, RNF38, PLXNA2, CSRNP2, NANOS1, LOC124902561, ERCC4, TLE4, SLC5A1, ATCAY, UBE3B, LDLRAD4, NGRN, FLRT2, MAFG, SCUBE3, MAPK9, LOC124905156, MTRR, STK32C, SLC12A6, KCNK1, STK10, PACSIN2, ZNF703, PDE8A, CYP26B1, HACE1, MALRD1, PLD1, UBR4, GDPD5, FBXL13, SACK1G, OR5D3, GAREM2, OSBPL1A, CRAT, ELF3, TMEM232, SYCP1, CCDC163, RHOT1, EFCAB12, PLXNC1, ACBD5, UBR2, SFSWAP, JPH2, OR5A1, GJA8, MICU1, PTF1A, USP51, CTDP1, LIN28B, PKD1, AMPD2, TMEM268, SYNGR1, ZC3H12D, SLC30A9, TP53TG5, CDC42EP1, CFAP221, CCDC42, TTC3, SETBP1, PNN, LIN7A, CCDC34, UMPS, PRR12, ADAT1, UGP2, SSBP3, YARS1, CLCN7, DOCK9, NEU3, XYLT2, NPLOC4, TRANK1, IGFBP3, SLC7A4, FBN3, CPSF3, GALNT8, CCNL1, SLC45A4, ALPL, FRRS1L, ADGRF5, SCP2, NR2C2, MMUT, ANKRD11, PRRT3, MUC3A, FBXL16, RAPGEF5, LOC112268076, ACSBG1, INSIG1, CHRNA4, LRTM3, DIP2B, PRKCZ, KANSL2, FAT3, AOPEP, ANKRD28, ZNF658, ANK3, IHH, STAC2, TNFRSF1A, ATP6V1C2, CAMSAP3, ISL2, MTUS1, AKAP11, FAT4, KMT5B, SLC8B1, THG1L, ADAM11, DSE, UHRF2, EHBP1, NUDT1, INPP5B, SLC48A1, RHO, CNDP2, ARSB, GUCY2C, ANKFN1, GNG2, BUB1, POLA2, FOXP1, ABHD2, ZNF182, CAMK2A, GATA5, CRYBB2, TRIM72, NOS1, EXT1, SYT16, SERPINB9, SYNPR, PI4KA, VDR, CCDC88B, GSS, MUC12, GALNT7, XDH, UBA1, PALM2AKAP2, COXFA4L3, HIVEP3, STARD7, RGS17, CHDH, SLC49A4, EPB41L2, ICA1, VCAN, PCSK5, TMPRSS6, CCDC142, MAP7D2, SULT6B1, SAMD7, FER1L5, AFF3, PLEKHH3, CDH4, SYNE1, BFSP1, CHP1, CBLB, GNAQ, LGI4, TMEM200A, STX1A, PELI2, BRMS1, VEPH1, ANKRD33, OBSCN, MYO3A, SETD1B, LPIN3, GGCX, TLL2, ACOXL, RABL2A, RNF150, CHEK1, OPRM1, PRR36, CXCL12, FHL2, LOC124900173, ZFPM1, KCNK9, RNLS, SIX5, NPIPB11, SEPTIN4, SETD9, GALR3, PRR29, RASGRP3, CSNK1G1, ZNF555, ARHGEF12, KDM5B, COL9A1, IFT122, SLC4A4, ZNRF3, PCDHGB7, PHYHIPL, TRIM66, CLCNKB, NFIL3, GGT1, LIX1L, CRELD1, EIF4G1, ST6GALNAC5, TREH, ARHGAP9, ZDHHC7, ZNF716, PPP2R2B, KCNMB2, ZFP1, ZNF189, LOC124904094, DNAH1, CLDN19, AOX1, MRPS10, ACSBG2, GABRA4, CPNE5, KIAA1549, SFRP5, AKT2, SLC28A3, LRRC71, PRUNE2, OSTF1, IL3, CCNF, PRPF6, RB1CC1, CFLAR, TTLL11, LOC124903566, AHCTF1, DGKG, ABCC10, DNAAF5, NLRC5, FLRT1, LRRC51, HK3, E2F6, BCL6, SCARA3, SHQ1, SLC35E4, PHC2, SUOX, SIGLEC16, NPAP1, SLC43A1, FMNL2, CXCL11, ZC2HC1A, CRISP3, RAF1, NRK, VGLL4, ZNF592, PCMTD1, CC2D1B, KBTBD12, DZANK1, PIH1D1, GPR135, CDCA2, KLHL30, FGR, FTCDNL1, GNA12, TTC23, VIPR1, FBN1, E2F8, MTCP1, CAPN11, NAV1, GDPD4, CREBRF, NOTO, NUP188, ATG16L2, COX11, FERMT2, NF2, HECW1, MCM10, FRS2, RPL13, SUPT5H, BMS1, ANKRD26, RNF217, MIGA2, TRIM9, ARHGEF11, CETP, KCNG4, TCF7, COL11A1, TICRR, ZEB2, AHCY, TRIM49C, TALDO1, NPIPB2, CLDN25, SLC66A1, VAMP2, DEGS2, AAK1, ENTPD1, VEGFA, RNF122, CTNNBL1, BTRC, PRPF40A, ITGA3, IL12B, RNF213, IL17REL, GRM2, SERPINE3, PLPP6, GFI1, CD55, PCDH1, ZFTA, LOX, SKAP2, GAD2, GRB10, B3GAT1, CARD11, RNF123, B4GALT5, ATP6V1C1, CCBE1, VCPKMT, ELN, SYT14, AGBL3, ZNF239, GLYR1, TUBB6, RGS6, MMADHC, MB21D2, POP4, PDE4B, LRRK1, IL1B, KDM4B, TSR2, IGF1R, UHMK1, SLC2A12, DTWD1, MCTP2, ANKRD23, DSP, CASK, ZNF691, TLR5, CSAD, TSPOAP1, C1orf167, SLC39A12, ABHD5, TRAF6, SWI5, LEFTY2, NCKAP5L, GNPTAB, AP3D1, LY75, ACVR2A, MS4A12, ADAMTS8, GNG4, MYH7B, TSPAN33, NEK9, KCNF1, ADAM19, MED1, UBE2K, GMFB, SLC35F6, SEMA5A, FGGY, ANKK1, MELTF, KIF14, CALCOCO2, TNFSF8, PSG9, SIPA1L1, FES, COL21A1, CTNNB1, ICE1, ZNG1E, ZNF77, BTBD9, PLEKHS1, BAAT, TUBA3D, PPIP5K1, ASTN1, FAM43A, CEACAM19, XPR1, BNC2, CELF2, DRAXIN, SEL1L3, SEC62, SLC11A1, OXCT1, RABGAP1, PMM1, COL28A1, PASD1, SPMAP2L, CABLES2, TK2, SH3BP4, TMEM209, SP140, DNAH12, ACAP2, NUMA1, STAC3, TDRP, PLAA, BICDL1, ASAH2, OS9, RORA, TEX261, FSHR, HES7, PRRT1B, CYTH3, PCK1, ABCG1, FHAD1, BBS12, CNTNAP5, SMAD2, TBPL2, PON1, STXBP4, IL17D, MYO18B, ZNF397, PRKCA, PCF11, TMEM151A, ANLN, PDE4DIP, FAXDC2, PARP15, FAM169A, CLEC18B, TNK2, GALNT2, MYL6B, LRRC15, LOC124902071, CENPO, ZNF142, SLC4A11, CDT1, FBLN7, GREB1L, SLC1A4, EIF2AK1, SNX19, KY, SMG7, TENT2, SEMA6D, BCAN, C19orf12, ITIH5, GGT5, MTFMT, SDK2, APOBEC3G, SRPK1, KRI1, CCDC138, CRIM1, LOC107985567, URAD, SYN3, ZNF665, EHF, PI4K2B, TNC, RECQL, PAQR9, RPS15, IGSF23, TIPARP, OLR1, COL12A1, PIAS1, C4orf51, SLC17A3, PHF20, SPAG8, CHD6, PLOD3, PIK3R5, CLNK, MT1E, AKAP3, RAD54L, OR4Q2, PHLDB2, GABARAPL2, ZNF462, SGSM3, MTBP, BRD8, HOXD13, CAT, RBM34, C1QB, NANOG, PPP2R5B, DCX, RUSC2, RSRP1, PHOSPHO1, UBR3, SETD6, SLC29A3, HEATR5B, TENT4B, C18orf32, KRT4, ERN1, GGTLC2, LMNTD1, C16orf96, TNFSF10, GVQW3, ZFYVE27, RSPH1, TBC1D30, OSBPL2, ROCK1, GPHA2, CPEB2, OTOF, SGTB, TBCK, IFT22, LOC107987545, NCBP3, PHF20L1, RNF20, BAZ2A, CDC14A, KRT82, WWP2, SIM2, ROR1, PPP1R21, NCKAP1, ZC3H12C, LOC105379561, PTTG1IP2, NUP43, BPNT2, DNAAF1, GPBP1L1, DPM2, MORC2, MYH4, ADCY3, BEST1, RFPL2, TIGIT, GAN, REN, USP42, C2CD2, ITPR1, SCN4A, CSNK2A2, MT-ND6, ZBP1, SC5D, SMYD4, PLSCR2, CHST3, GOSR2, TRNP1, ZBTB38, ACSL5, TMEM240, TBC1D15, NTAQ1, SYNPO2L, POTEE, ZNF513, ROBO2, LOC124906092, RHCG, WDFY4, PHF3, NPHP1, DDRGK1, TMEM126A, TFEB, SH3TC2, ATP6V1D, MOV10L1, DYSF, MT-CO1, MIER3, PTPN4, RXRA, KIF9, GK5, TKTL1, MT-ATP6, CCND3, GBF1, NBAS, NUDC, CNNM3, KCND3, NOS1AP, CASTOR2, WNT1, QSOX1, ZNF516, ANKRD16, CAPN5, SPTBN2, YEATS2, SLC16A9, MAST4, NME7, UTP20, B4GALNT2, SIGIRR, AGO1, FHIP1B, CCDC61, PHLPP2, ZC3H11C, TRIML1, C2CD5, PGM2, CDS2, SQLE, WDTC1, HIPK1, RFC5, CCDC14, USP3, ICAM4, ZSCAN9, DCUN1D4, PLA2G7, ZMYND8, SEC22C, AKAP1, ATF7IP, CBX5, PGAP2, SERINC5, NXPH1, SPTLC1, DNAH3, ENAH, ZNF813, TTC23L, OBSL1, C9orf85, SNCA, EBF1, OR7A5, RALBP1, ERBB4, CEP192, TTN, CD93, ACSS2, MTA2, PMPCB, PDPR, MCF2L2, LYRM7, SLCO1A2, PURA, PSMD9, PCNX3, CEP295NL, ATP2B2, ROCK2, TMPRSS3, FOSL1, SRRM1, KIRREL1, NIPAL3, FILIP1, GRIN2B, RESF1, FCHSD2, TBX5, ASL, KLF8, CLEC2D, ELFN1, LRRC30, MAEA, SLC22A14, KRT83, WDR12, NFATC1, CLVS1, GSTA2, TNFRSF13B, P2RY1, RSBN1, CFAP97D1, SRGAP3, P2RY13, SAYSD1, BPIFC, PLEC, ZDHHC21, MKNK2, LSAMP, CCDC187, DLL3, AMZ1, MMP16, ZDHHC18, SMO, SARNP, ABCA13, EIF2AK2, ATP2B3, ZNF554, THEMIS2, TOP1, GPR158, NRDC, LTV1, HROB, DIPK2B, CDH16, LCOR, CNTLN, BCR, PLB1, FBRS, PRSS8, CACNB4, ADAMTS12, NHERF2, C10orf120, ERMP1, IL25, LHFPL4, NFATC2, FAM91A1, CLMP, BSN, EMSY, NAA60, CSNK1A1, TENT4A, TBC1D24, POGLUT3, SLC7A5, ANKFY1, NEBL, DCDC1, PRDM10, PLEKHF1, FOXO1, TSC2, ST3GAL3, RGS3, RGS2, TRAK1, GJB1, GRAMD2B, FAM171A1, PPHLN1, BLTP2, ADA2, HNRNPA2B1, KIF21B, TERF2IP, EPSTI1, HEY1, PACSIN3, BID, SRRM3, ASIC3, RAB44, EIF3F, SLC7A6, NOL11, RYR1, ARHGEF4, NLRP5, OLAH, TRIM22, PLAAT2, ADGRA3, PIGU, EXPH5, ADGRV1, FKBP1C, ZNF804B, SLC38A4, TTC21B, ADCY8, TOPBP1, NHSL1, NPR2, ANKH, YBX1, SNX1, NOTUM, HECTD4, PNMA8A, NUP214, ZNF205, FBXL18, ARID2, CCDC51, ACSL3, EDC3, MICAL2, POM121L12, MYO15B, LAS1L, LOC124904077, IFT140, TPMT, PCBP1, SLC41A3, ZNF532, TIAM1, PTPRF, WNK2, PHF24, TECPR1, ST14, PAG1, JAG2, TCF4, NCAM2, UBE2V1, MAPK1IP1L, N4BP2L2, CRHR2, ESR1, CNR2, PPFIA2, SLC13A5, NUDT21, DNHD1, PSEN1, FLRT3, SLA2, LCK, CREB1, EGR4, THOC5, FGD1, BIN1, KDM1A, PCYT2, RANBP17, KANK1, ANKS1A, ATP11A, DDC, CDK11B, PIK3CG, KAZN, CACNA2D3, PKD1L1, TP53AIP1, EYA2, SCUBE1, CCDC9, AKAP4, TCEAL4, EPHA3, HMCN2, DRICH1, ATP5PB, CSF1, TRIB3, ASAP1, GHR, CCDC112, USP8, RBM33, NLRP6, XPNPEP3, FRYL, TMEM135, LOC400499, SNAI2, FKBP4, PARD3, WDR74, ANKRD17, MSI2, LOC124905115, NHSL2, TMEM98, RET, LOC124901232, VPS13A, MT-CYB, ATOSB, CCN3, RAPGEF6, ACTR6, ABCA6, SLC8A1, AFF2, IRAG2, GDPGP1, HNMT, KCNMA1, DCBLD2, LPIN2, TCEANC, NAV2, SLC16A13, PPP1R12B, CNTNAP1, LAMA1, TONSL, TMC5, A4GALT, GPR141, DHRS12, PDE6A, ROS1, SSX5, TMEM239, NCBP1, NFYA, DCTN5, KNOP1, UNK, VNN1, TROAP, KCP, JADE3, ZNF26, NSFL1C, IKZF1, SRGAP1, SOS1, PARP1, GFRA1, DCTN1, SLC6A9, VWA2, COPB1, AXDND1, ULK3, ZNF541, PLCH2, KLHL31, ACAD9, TLCD4-RWDD3, LTA4H, WASHC5, LIAS, LPO, NOP53, POLH, SLC19A2, LIG3, GRIP2, TMEM235, AP5Z1, BICC1, APBA1, CCNQ, POU6F1, SPTA1, SNAP29, PBXIP1, RNF138, BTNL9, IRX4, ABCB6, WDR90, MFSD6, ANKRD55, SLC30A5, CDK15, PLCB4, FMN1, KDELR1, PNLIP, HENMT1, SLC6A17, ATP8A1, SERHL2, HNRNPK, MYO6, TRDMT1, SHANK2, DPF3, TCP11L2, STEAP1B, PROX1, TRIM44, MAPK10, PDE1C, BICD2, PRAMEF1, CUX1, DMTF1, PHF21B, XKR8, TBL1X, MYO5B, HSD11B1, VKORC1L1, DEF8, KLF7, ZNF341, ADGRL2, CAST, SPACA1, CCDC66, CARD8, LRRC70, TBC1D16, IGF2BP3, RHNO1, OR56A1, CCDC177, ZFAT, GOLIM4, ADPRH, GABBR2, RSF1, MYRF, SLC2A9, GET1, ARVCF, STAC, CHIA, XPO5, KRABD2, ANKRD36C, ZSCAN25, STC1, STRC, LOC124904950, KIF6, ZIC3, EVL, ITGA7, GNB1L, NDUFS8, CAMK2D, ACVRL1, SLC35F1, ITPR3, SCAPER, CYP4X1, GLI3, ZNF75A, TSFM, NEMF, OXTR, SESTD1, ELMO1, YJU2, DNTTIP2, ABCA9, CREB3L2, PLA2R1, MAP2K1, ITPR2, SNRNP200, HOMER1, KCNK5, SLC36A2, GRIN1, GPR78, NBR1, GUK1, EFHD1, LCN8, UBA5, BEND4, SLC18B1, NLGN1, ZC3H7B, STEAP3, IL36RN, SMAP2, CLPX, B4GALT2, LYPD2, OGFRL1, ZPBP, C1D, ARFGAP3, IPO8, REEP6, LOC124900647, FCSK, NUP133, SUPT4H1, F12, CHST2, SIGLEC9, NMUR2, ZC3H14, OR5AS1, GYS1, ZBTB37, STARD9, MT-ND4, TSNARE1, COL27A1, ZNF575, DAAM1, C8orf88, SLC30A8, MRPS5, PAPLN, CRKL, SMTN, AQP12A, SEC14L3, SPAG4, KIAA1191, PIGL, PEX5L, SRL, FRMD1, ZNF536, BCAT1, YPEL1, SPTBN1, VSIR, CFAP107, CD99L2, SHPRH, PLEKHM3, GNAL, DAPK1, ASAH2B, AGO2, VASH1, MTX2, CREG2, ZNF831, SCAP, TECTB, RNF24, TLR6, GADD45G, PAFAH1B1, NEIL1, ZFYVE26, DOCK7, CIBAR2, PTPN3, FOXN4, ABCB9, ATAD3B, GATC, CCNB1

Column: 18_2025_5835_MOESM2_ESM.xlsx-sene_10-Genes
Genes (983): NISCH, MYLK, SMC1A, FAM227B, ACSS3, DIP2A, DTNB, ATP11A, ADGRB2, PHKA1, ITGA11, MT-CYB, MFSD2B, CSNK1D, SEPTIN11, FARS2, ABCA4, LMCD1, TRANK1, MGAT5B, ANK2, CALN1, MYO7B, MTBP, COL6A6, AHCY, MTCL1, PTPRJ, SHANK2, COL7A1, ZNF451, LAMA3, RASAL2, TTN, TTC7A, EIF2AK2, BOD1L1, COL5A2, MAPK14, KPNA5, CCDC47, GLIS3, PLXNA3, ATF6, LRP1B, ABCG1, GRIA4, CSDE1, UNK, CPT1A, B3GALT5, ADAMTSL1, ASH1L, GSK3B, GSN, ABCA9, KCNT1, IRAG2, GLI3, CDKL5, RHPN2, SACK1A, MTNAP1, AJAP1, PTPRB, GABRE, TENM3, UBE3D, MGAT4C, ACTR3C, CAMTA1, MAPK8IP3, FNDC3B, TTLL11, TBC1D1, MAFG, FN1, EVI5, SMG6, XDH, DNAH9, SNX30, SPAG17, FMO5, EHMT1, ZNF438, GNL3L, IMMP2L, UNC13A, BIRC6, SMAP1, CHD6, CACNG5, DYRK1A, PTCHD4, COG1, ASAP1, DENND1A, FAM91A1, DNAH5, MIB2, FLRT1, EPAS1, DENND2C, CBX2, ELK4, LOC400499, TNIK, CAST, FAT3, USP15, BICC1, NCKAP1, ATAD2B, CCN4, AZIN2, SOX5, WDR86, NPAS2, STARD13, CFLAR, N4BP3, PTPRT, ADAMTSL2, ST6GALNAC3, XPOT, DOCK1, RALY, KCNQ3, LRRC58, LRP4, DIAPH3, TASP1, ITSN2, EIF2AK1, NCK2, ANKMY1, ACOX3, NDRG1, BMPR1A, MBOAT1, GNAQ, CACNA1B, RFC3, PKHD1L1, NINL, SLC37A3, KANSL3, DCUN1D4, TG, ABCC4, CLSTN2, NDST3, EXOC6B, PLPPR4, SLC30A7, COL5A1, BNC2, CRYBG2, NEK10, PHC2, MIEF1, CPLANE1, LRTM3, TBCD, SYT1, TNRC18, IQGAP1, CALHM5, NRAP, COL4A4, CEP63, NRXN1, EFL1, DOCK10, MAGED1, HSPG2, ALG14, RAP1GAP, PDCD6IP, DNAH17, KIDINS220, IFT172, LRP8, PTK2, EPB41, KLHL29, SEMA4D, KAZN, ZFAT, TMEM65, GAS2, MUC5B, TNPO3, NBPF10, SKI, BRIP1, ORC1, TARS3, ATP2B2, SPPL3, TMEM232, ENPP2, SLCO4A1, PHF3, ARSG, VWA8, SGIP1, IQSEC2, DLG3, TEPSIN, VPS13A, LRCH1, TMEM201, ESR1, CENPF, TBC1D19, SUPT3H, USH2A, FAS, FUT9, B3GALT1, LONRF2, LAMB1, SPTBN1, BAIAP2, RFX7, PRKCA, RRP12, DHRS3, SECISBP2, NOTCH2, DNAH1, SPTB, GLS, INPP4B, RALGPS2, ZFPM2, L3MBTL4, CFAP47, PAG1, PITPNM2, VPS13D, FBXL17, PARD3B, OTUD4, CLASP2, ZNF514, AGO2, SEMA4C, TAB2, COL4A3, NDUFA10, ZNF43, PRUNE2, ZNF516, NPLOC4, ARHGEF10L, DYM, EDA, COL16A1, TENM2, TANC2, RSBN1, NAALADL2, TSHZ2, CC2D2A, COL9A1, PIK3CD, SMG1, PKHD1, RAB33B, LDB1, GALNT2, CHD5, GAPVD1, TDRD12, GRIN2B, RASGRF2, SLC6A2, SHPRH, ARHGEF7, OFD1, MAP2K6, CHD9, MECP2, MYCBP2, CPSF2, SNAPC3, KCND3, MBD5, MTHFR, SGMS1, LOC124903828, TNFAIP2, PACRG, VAV3, HGS, WWC1, SHC1, BLTP3A, SCAF8, ECHDC2, THRB, DYSF, KRIT1, GRAMD1A, TRIM37, PHGDH, PMS1, TNS3, ZNF106, KCTD7, RIPOR3, LTBP1, SRSF11, GAREM1, ADCY8, UBN2, HLCS, PTPN13, KCNMA1, ADPRHL1, LRRC8D, SLC35D4, GLG1, ZNF326, PRCD, NAV1, EPG5, ABCA13, KIF1A, MOK, SLC38A12, TACC2, CUL5, SEPTIN9, FREM1, RECQL5, GPLD1, MT-ND4, PALS1, COL11A1, SBF2, TRIM2, AMZ1, POLA1, NIN, TTC39B, OGFRL1, STOX2, CYTH1, ZNF608, NDC1, NCOA6, CCDC171, RHPN1, SCN4A, HIVEP2, ZHX2, OPRM1, MTHFSD, ITPR2, MUC19, EYS, ZBTB20, FHAD1, FOLH1, COL20A1, MGAT5, FNIP2, BRDT, VWA5B1, PKNOX1, DNAJC13, TRPM2, NBEA, MRC2, MPDZ, BCL9, SASH1, NFATC2, DZANK1, NCOR1, USP32, FTCDNL1, ADAM17, WDR27, MT-ND5, VPS54, SOS1, PTPRN, LRRK1, ACE, PLD1, RB1, HK2, ARHGAP26, KIAA0319, JRK, ASXL1, TMEM74, TMEM178A, PIP4P2, NUP153, ETV6, CDKAL1, RRAGC, VIL1, FGGY, DST, PIK3C2G, SH3TC2, PCNX1, ABCA12, ARID1A, ITGB4, CHSY1, MSH2, TMEM181, TBC1D16, SAMD12, TGFBR3, SMYD3, LPP, NOTCH2NLB, INTS8, KNDC1, RASSF3, FBN3, IKZF2, PDE10A, DOCK8, NR2C2, ATP1A1, PCDH10, ENDOV, MPRIP, TCEANC2, CLIP4, CFAP65, LRRIQ3, ANKRD44, ETNK1, MRPL42, WDPCP, CCDC57, COL22A1, HECW2, SIK2, MAK, GALK2, NTNG1, HFM1, HDLBP, PDE4DIP, PIK3C2B, ITSN1, PHIP, CNTLN, COL4A1, PHYKPL, MYO15A, FBXW7, ZNF226, TRMT44, MDM4, PIP4K2A, CEMIP, PDGFRA, FAAH2, SLC16A10, AHNAK2, IL6R, CSMD3, DPYD, QTMAN, DOCK2, DBT, PI4KA, ZNF318, ROR1, SIPA1L1, DNAH7, PPM1L, SIRT5, DGKH, ZNF292, PRDM16, RBM34, FOXO1, NTAQ1, BSN, ZNF831, PDGFC, ROCK2, NEB, ARB2A, ATP2A2, GNAZ, RGS3, COL19A1, SEMA4A, BEND3, RPS6KA5, DOCK3, STXBP4, SMARCAD1, LARGE1, FAM20A, PLXNA4, POLR1C, CCDC18, USP45, RADIL, TRAK1, PALD1, RBM39, DR1, SNRNP200, MNT, USP24, RPAP2, ODF2L, TUT7, DMD, ARHGAP29, AFF1, AK9, BMP2K, INTS2, NEDD4L, USP3, COMMD1, PHF21B, CHD1L, ABCA5, NBPF11, OPN5, RETREG2, ORC2, GRIA2, RIN2, PCSK6, ADGRA3, SLC44A1, ABCD3, KALRN, FOCAD, NBEAL1, SLC45A4, CNTRL, TRNP1, AGPAT3, ORAI2, DNAJC10, DNMT3A, TNRC6B, RNF123, TTC3, TBC1D22A, NOTCH1, TAF1, TLN1, TMC6, HYDIN, COL14A1, TRPS1, STRBP, EPSTI1, NUP210, ASXL2, TP73, GREB1, MTOR, ABCC9, RBFOX3, HDAC4, EFR3A, ITPR3, TRIM46, MAP6, PSIP1, PCDH11X, CCSER1, NSUN2, MYH9, INPP4A, CYRIB, CEP95, STK3, AAK1, RPS6KB1, SLC12A5, CRYBG1, CLCN5, MYH6, TMEM161B, SLC22A23, SEM1, ERCC6, MAP3K13, MT-CO1, SLC2A9, ANKIB1, KLF12, PDXK, TMEM94, MIER1, RNLS, FER1L6, PZP, RYR3, BLTP1, IL1RAP, CEP250, GAK, CCDC122, UBE2K, LOC124900986, UBR4, RAPH1, ANGPT1, GPSM2, ATP8B4, CNKSR3, PLEC, GSE1, SYNM, CHRM3, FOXK1, SPAG16, LINGO2, BCKDHB, DDX60L, ARMC2, ENAH, TRPM4, HUWE1, IAH1, STK39, TRIO, LYPLAL1, AGO1, KIAA1217, TRRAP, BRAF, SLC30A6, AKAP6, AGRN, RBM20, MTHFD1L, TM9SF4, ZNF517, AHDC1, COL27A1, WWP2, QRICH2, RALA, LRRC8C, ARHGEF12, PTPRU, HERC1, E2F3, LOC112268317, KMT2A, SLC9A7, MAP2K5, ZNF550, ST3GAL1, USP36, SDK2, SLC4A3, GALNS, PLEKHA6, BPTF, PPFIBP1, PRKCZ, BCAR3, TRAM2, RHBDF2, SLC16A7, WDR47, FRS2, EML6, RBM26, SGSM2, PPP1R9A, PRPF6, USP47, RNF220, NFASC, BOC, FYN, HOMER2, GNA14, NTNG2, SYNE2, SPRR2G, SUMF1, TLK2, MYO1C, ADARB1, IRS1, F8, COL4A2, ANO10, PKN2, DNAH2, PSME4, PTAFR, TNS1, WDFY3, SMC2, TNR, HMCN2, DNAI3, CLCNKB, OTOGL, COL24A1, CEP72, PGS1, ENOX1, FASN, SLC44A5, FST, AOPEP, CEP83, UNC13D, CACNA1A, ANKS1B, ADAMTS17, MAP4K5, GLMN, NTRK3, ZNF276, RIF1, RNF175, CRYZL1, FLNC, LSAMP, MYO15B, PELI1, COA1, COL13A1, STK38, PRKDC, SPEG, POLR1A, KIF27, SLC38A1, LOC124903566, TMEM8B, ECE1, PLCB1, LPIN1, PDS5A, SETX, TRIM38, MDN1, CFAP74, EPB41L4B, TNRC6C, PRIM2, SND1, GAB1, RALGAPA2, CNTN4, ABCA6, PLCE1, MACF1, TSC2, PTBP2, FANCD2, ASPSCR1, TRMT11, PLCB4, MT-ND2, CGNL1, RABGAP1L, SIRPA, RYR2, SLC37A1, NTRK2, LRRC8B, UTRN, CYB561, OBSCN, INTS6, LGR6, ERICH3, GATAD2A, USP9X, CELSR2, PHC3, SPTBN2, MXRA7, HELZ, USP8, NBPF15, DOCK9, AFF3, SYNE1, UNC13C, CAPS2, PREX1, DPY19L2, SLC44A3, BRWD1, ACP6, THSD7B, TDRD3, PRKCE, EVC2, ATG7, HEATR4, C4orf50, PALLD, IRAK3, CIITA, ELOVL2, ANKS1A, MEGF6, CHST15, FAM135B, KIAA1328, PLXNB3, MYOM3, PDE1C, KDM4B, PCDH9, FNBP1L, HCFC1, GRB10, MAGI2, KCNAB1, LMTK1, LRRC4C, PTPN3, TRAPPC13, ZNF346, DENND3, ANXA4, FAT1, LRRC7, TRPM6, KIF13A, GLTP, VAC14, PRELID2, SUGCT, NFIB, SP140, ZDHHC21, TDRD10, DAAM2, MCF2L, ZNF385D, EGFR, TECPR1, SEMA4F, ADGB, TAB3, TTL, POU6F1, ARMC9, FCHSD2, LRP1, FLG, CREBBP, CCDC7, CTNNB1, TTLL4, LONP2, FAT2, SEC16A, CACNA1D, PLEKHH2, HMCN1, IGF1R, MCM3AP, EPN1, FBXL4, CNN3, STRN, KIAA1958, MSI2, RICTOR, HEATR5B, RALGAPA1, UMODL1, NT5C2, FBLIM1, MAP4K4, KREMEN1, FRYL, SRGAP1, DNM3, EBF1, VPS13C, ATP10D, N4BP2, MILR1, ITCH, MTA3, SRSF4, PITPNC1, NLGN1, DNAH6, RNF152, KIAA0319L, FLRT2, CHAT, ERBIN, TTC39A, PER3, AKAP11, PKD1, MROH1, PCMTD1, PHF20L1, SDK1, SYT16, CCT5, SPTBN5, PELI2, EVPL, RNF213, RAB3B, HIPK2, SSH1, PDE4D, OTOF, PBRM1, LAMA5, CEP78, FRRS1, SLC1A7, CMIP, MTM1, DNAH14, NHEJ1, EVA1C, PTPN22, ABCA1, NFIA, SNTB1, ZNF462, DYNC1H1, DNAH8, LRBA, EFNB2, FTO, NOPCHAP1, CSMD2, TIAM2, DNAAF11, DAPK1, CASZ1, CFAP92, USP34, SPRED2, ZBTB7B, MTRF1, SLC38A10, RHBDD1, ZNF91, ZNF827, SETBP1, PKD1L1, ACOX1, PCDH15, DENND4B, ELF2, SCFD2, TANC1, RPTOR, SHOC1, KIF1B, EML4, ARFGEF3, VWF, ADAMTS14

Column: 18_2025_5835_MOESM2_ESM.xlsx-dead_10-Gene
Genes (216): IGF1R, TRPM8, IKZF2, FOXO1, ZDHHC21, GRB10, PLEC, ROR1, SNTB1, SUGCT, CHD6, LAMA5, SLC22A23, UBE2K, HYDIN, OBSCN, PAG1, AHNAK2, SYNE2, RXFP1, NDRG1, MDM4, TRAF3, NDST3, SLC35D4, MBD5, AHCYL1, CHD3, RPAP1, ZZEF1, PREX1, IL1RAP, ABCG8, FREM1, AAK1, ERCC6, CLCN2, EXT1, TBC1D19, MPDZ, SYT16, GLIS3, SNAPC3, HDAC4, DNAH8, KDM4B, DNHD1, ENOX1, GRAMD1B, ARFGAP1, HELZ2, TRMT11, DST, CAMTA1, LPP, MROH1, USH2A, DNAH2, BMPR1A, TSNARE1, MT-CO1, COL14A1, DYSF, UBR4, DZANK1, TTC6, QTMAN, FNDC3B, PIK3C2G, PLCE1, TDRP, STAB2, DNAJC5, RIC1, SYNE1, SPTBN2, ZNF697, ACSS3, VAV3, FGGY, TMEM74, RNF213, CHD9, BCKDHB, SULF2, RNLS, TYRP1, GALNT2, ATP11A, PKHD1L1, PHGDH, MT-CYB, PDE1C, FOCAD, PLD1, FLG, SETBP1, COL22A1, ADCY1, FAM135B, KMT2A, CPSF2, EMILIN1, SLCO4A1, LOC112268317, LYST, LYPLAL1, TPM3, RFX7, ACAP2, ARHGEF12, ANKS1A, ZHX2, RANBP17, PELI2, DYNC2H1, NFIB, SATB1, FUT8, WDFY4, DCUN1D4, LRATD2, ZNF608, PAPLN, TRIO, SOX5, SLC45A4, HIVEP3, GPR35, ADGRD2, CPT1A, COMMD1, DNM3, GNAQ, RPS6KA5, HAO2, TSPOAP1, ZNF217, CCN4, PLEKHG4, ATG7, PDE4D, HACD4, TMEM161B, TMEM232, MTHFSD, SLC22A15, CNOT1, EGFR, MSH2, KCND3, LSM14A, UBASH3B, RHOBTB1, RNF24, CIITA, JRK, PDGFRA, KNDC1, KLHL9, KCNQ3, GABPB2, TMEM8B, LARGE1, PKHD1, HMCN1, CACNA1G, MEGF6, ST3GAL1, EML6, NEK10, NFATC2, ADAM17, HHLA1, BNC2, ARB2A, FTO, EFR3A, MUC5B, CELSR2, CSMD3, CUL5, ZFPM2, LDB1, ZFAT, HIPK2, IMMP2L, SIPA1L1, HIVEP2, FBXL7, NAF1, FBXL17, SSBP2, TTN, COL20A1, COG1, SLC30A8, SAMD12, CCDC171, GREB1, SMYD3, TASP1, SCFD2, IAH1, TMEM177, GRIA2, PDPR, NPAS2, TTC39B, CCSER1, CYP24A1, LRRC66, CFAP46, NEB, ZNF831, RYR3
